Paper: PMC4503872
Gene lists read by software from the paper's tables and supplementary files (Rummagene). Names were converted to human gene symbols, whatever the organism studied; row order is not kept.

Column: main.nxml--Gene_expression
Genes (5): HDAC8, HDAC7, HDAC2, HDAC1, HDAC3
